Gene lists read by software from the paper's tables and supplementary files (Rummagene). Names were converted to human gene symbols, whatever the organism studied; row order is not kept.

Genes (11): A1BG, A2M, A2ML1, A4GALT, AAAS, AACS, AADAC, AADAT, AAGAB, AAK1, AAMDC
Column: CNR2-7-e1972-s001.docx-0-external_gene_name

Paper: PMC10849987
